Paper: PMC4387713 (part 3 of 4)
Source: Rummagene, which extracts columns of genes from supplementary tables. Genes are given as human symbols even where the study used another organism, and not in the table's order.

Column: supp_gad.255984.114_Table_S5.xlsx-S5H-Up_H3K27me3_NANOG_KD-Unnamed_12
Caption: Supplemental Material
Genes (1627): A1CF, AACS, AARSD1, ABAT, ABHD5, ABI3BP, ABLIM2, ABT1, ACE, ACE2, ACER2, ACHE, ACKR2, ACO1, ACOXL, ACP7, ACSF3, ACSM2A, ACSM2B, ACSM5, ACSM6, ACTC1, ACTL8, ACTL9, ACTR3B, ACTRT2, ACVR1, ADARB2, ADCY10, ADCY5, ADCY8, ADCYAP1R1, ADGRA1, ADGRA2, ADGRB1, ADGRB2, ADGRB3, ADGRD1, ADGRE1, ADGRE2, ADGRE3, ADGRG2, ADGRG6, ADGRL3, ADGRL4, ADGRV1, ADRA1A, ADRA2A, ADRA2C, AFF2, AFP, AGPAT3, AGTPBP1, AGTR1, AIPL1, AJAP1, AK4, AK5, AKAIN1, AKAP6, AKAP7, ALDH1B1, ALDH8A1, ALG2, ALK, ALOX15B, ALPI, AMMECR1, AMTN, ANGPT4, ANHX, ANK2, ANKFN1, ANKRD10, ANKRD22, ANKRD24, ANKRD30A, ANKRD30BL, ANKS1B, ANO3, ANO5, ANO8, ANOS1, AP1M1, AP3B2, APBB1IP, APCS, APOB, APOBEC3A, ARAP2, ARFGEF3, ARHGAP10, ARHGAP18, ARHGAP23, ARHGAP36, ARHGAP40, ARHGAP5, ARHGEF16, ARHGEF28, ARK2C, ARL14EP, ARL15, ARL5B, ARL6IP6, ARMH4, ARR3, ARRDC3, ARRDC4, ARSA, ARSB, ARX, ASB14, ASB9, ASCL1, ASIC2, ASIC4, ATG5, ATP13A4, ATP1B4, ATP5ME, ATP8A2, ATP8B1, ATRNL1, AUTS2, AVPR1A, B3GALT2, B3GAT2, B3GNT3, BAGE4, BAIAP2L1, BANK1, BARHL2, BASP1, BATF2, BBS2, BBS9, BCL11B, BCL2L11, BDKRB2, BDNF, BEND5, BEX5, BICDL1, BMAL2, BMP3, BMPR1B, BNC2, BPIFB4, BRF2, BRINP1, BRINP2, BRINP3, BTN3A2, BUB1, BUD13, C11orf58, C12orf42, C14orf180, C14orf39, C16orf82, C18orf21, C18orf63, C19orf12, C1QL2, C1QL3, C1QTNF8, C1QTNF9B, C1orf185, C1orf94, C22orf42, C2orf76, C3, C4orf33, C5orf22, C6orf52, CA10, CABP1, CABP7, CABS1, CACNA1A, CACNA1I, CACNG2, CACNG3, CACNG4, CADM2, CALB1, CALB2, CALCA, CALCB, CALCR, CALN1, CAMK4, CAMKMT, CAND1, CAPZA2, CAST, CASZ1, CATSPERZ, CAVIN1, CAVIN3, CBFA2T3, CBLB, CBLC, CBLL1, CBLN1, CBLN2, CCDC177, CCDC178, CCDC39, CCDC43, CCDC60, CCDC66, CCDC85A, CCDC88C, CCDC9, CCM2L, CCR2, CCR3, CCR5, CCT6B, CCT8L2, CCZ1B, CD109, CD302, CD38, CD40, CD9, CDH11, CDH12, CDH13, CDH22, CDH8, CDHR1, CELF3, CELF4, CELF5, CEP44, CER1, CES1, CES5A, CFAP161, CFAP210, CFAP299, CFAP46, CFAP74, CFAP77, CFHR4, CHAC2, CHD5, CHD6, CHGA, CHN2, CHRM2, CHRM3, CHRNB4, CHST7, CHST8, CHSY3, CIMAP1D, CIT, CLDN23, CLDN9, CLEC3B, CLMB, CLPSL2, CLPTM1L, CLRN3, CLSTN2, CLUH, CLVS2, CNBD1, CNKSR2, CNNM1, CNTN1, CNTN3, CNTN4, CNTN5, CNTN6, CNTNAP2, COBL, COL12A1, COL20A1, COL22A1, COL6A1, COL8A1, COL9A1, COMMD3, CORO2A, COX4I2, COX7B2, CPB2, CPEB1, CPNE4, CR1, CR2, CRACR2A, CRBN, CRCT1, CREB5, CREBBP, CREG2, CRLF2, CRMP1, CRNN, CRTAC1, CSF3R, CSMD1, CSMD3, CSN1S1, CSN3, CST1, CST7, CSTA, CT45A1, CTAGE1, CTDSPL, CTNNA2, CTNND2, CTSF, CUX1, CWC15, CWH43, CXCR4, CYLC1, CYP24A1, CYP26A1, CYP26B1, CYP2B6, CYP2S1, CYP4A11, CYP4A22, CYTL1, DAB1, DAB2IP, DACH1, DACH2, DACT2, DAD1, DAPK1, DAPL1, DBR1, DCC, DCLK3, DDX18, DDX4, DDX52, DEDD2, DEFA4, DEFB112, DEFB115, DEFB128, DGKI, DHRS7B, DHX35, DKK4, DLEU7, DLG2, DLL3, DLX6, DMBX1, DMD, DMKN, DMRT3, DMRTA2, DNAAF11, DNAH12, DNAJC1, DNAJC6, DNAL1, DNER, DOCK10, DOCK3, DOK6, DPP6, DPP9, DPPA5, DPYSL2, DRD1, DRD5, DSC3, DSCAM, DSCAML1, DTNA, DUSP4, DUSP5, DUXA, DYNLRB2, DYNLT5, DYSF, EBF2, ECE2, ECEL1, ECT2, EDA2R, EDEM3, EDIL3, EDN1, EDN3, EEA1, EEF2KMT, EGFL7, EIF4E3, ELAC2, ELAVL2, ELAVL4, ELFN1, ELMO2, ELN, ELSPBP1, EMC6, EMX2, ENGASE, ENPEP, ENTREP1, EOMES, EPB41L4B, EPCAM, EPHA6, EPHX3, EPHX4, ERBB4, ERCC4, EREG, ERN2, ESR1, ESR2, ESRRG, ESYT3, ETNPPL, ETS1, EVPL, EXOC3L4, EXOC6B, EXT1, EYA2, F13A1, F5, FADD, FAHD1, FAM110B, FAM131B, FAM133A, FAM135A, FAM135B, FAM149A, FAM156A, FAM163A, FAM178B, FAM181A, FAM181B, FAM204A, FAM20C, FAM3B, FAM47C, FAM53A, FAM78B, FAM81A, FAM9A, FAT1, FBP2, FBXO15, FBXO43, FBXO5, FBXW4, FCGBP, FCGR3B, FCRL1, FCRL4, FCRL5, FCRL6, FEM1A, FERD3L, FERMT1, FEZF1, FFAR1, FGD4, FGF12, FGF14, FGF18, FGF5, FGF8, FGFR2, FGFRL1, FGG, FLRT3, FMNL2, FMO5, FMOD, FNDC1, FOLH1, FOSB, FOSL1, FOXA1, FOXA3, FOXB1, FOXD1, FOXE1, FOXF2, FOXH1, FOXI2, FOXK1, FOXL1, FOXN3, FOXP2, FOXQ1, FRG1, FRMD4A, FRMD4B, FRMD5, FRMD6, FRMPD4, FSHB, FSHR, FSTL4, FUT9, FXYD5, FZD5, FZD8, GABBR2, GABRA1, GABRA2, GABRA3, GABRA4, GABRA5, GABRB1, GABRB3, GABRG1, GABRP, GADL1, GAL, GALC, GALNT17, GALNT2, GALNT9, GAP43, GAS2L3, GATA6, GATB, GBA3, GBE1, GCNT3, GDNF, GEMIN8, GFRA1, GFRA2, GGA1, GGTA1, GGTLC1, GHITM, GHRHR, GIPC2, GJB5, GJC3, GLOD5, GLP1R, GLRB, GLRX3, GLTP, GLYATL2, GMNC, GMPR, GNG12, GNGT2, GNPDA2, GNS, GOLGA6L1, GOLGA7B, GOLGA8A, GOLGA8B, GOT1, GP2, GPAM, GPC6, GPR139, GPR149, GPR158, GPR173, GPR26, GPR39, GPR6, GRHL3, GRIA1, GRIA2, GRIA3, GRIA4, GRID1, GRID2, GRIK2, GRIK3, GRIN2A, GRIN2B, GRIN3A, GRIP1, GRIP2, GRM1, GRM5, GRM7, GSDMA, GSE1, GSG1L, GSPT1, GSTO1, GTF3A, GUCY1A2, GXYLT2, HACE1, HAO1, HAS3, HASPIN, HDAC9, HDX, HEBP2, HECTD2, HEPACAM2, HESX1, HEY1, HEY2, HHATL, HIF1AN, HIVEP3, HK3, HLA-DPA1, HLA-G, HMGN5, HMGXB4, HNF1B, HNRNPCL2, HPGD, HRG, HS3ST3A1, HS3ST5, HS6ST1, HSD17B2, HSPA4L, HTATIP2, HTR1A, HTR1B, HTR3D, HTR5A, HTR6, HTR7, ICE1, IER2, IFI44L, IFITM1, IFNGR1, IFNK, IFT27, IFT56, IGLON5, IGSF1, IGSF21, IGSF3, IL17RD, IL1R1, IL1RAPL2, IL1RN, IL20RB, IL37, IL7, IMPG1, INKA2, INSIG2, INSM1, INTS6L, INTS8, IPO5, IQCJ, IRAK1BP1, IRAK4, IRS4, IRX1, IRX3, IRX6, ISM1, ISOC1, ISX, ITGA2, ITGA4, ITGA9, ITGB5, ITLN2, ITPR3, IZUMO1R, IZUMO3, JAK1, JCHAIN, JPH3, JUN, KAZN, KBTBD11, KCNA4, KCNAB2, KCNC2, KCND3, KCNE1, KCNG1, KCNH1, KCNH5, KCNIP1, KCNIP4, KCNJ12, KCNJ3, KCNJ6, KCNK1, KCNK9, KCNMA1, KCNN2, KCNQ5, KCNS3, KCNV1, KCTD15, KCTD3, KDF1, KDM4C, KHDRBS3, KIAA0040, KIAA1217, KIAA2013, KIF21B, KIF26A, KIF2A, KIF4B, KIRREL1, KIT, KIZ, KLC1, KLF14, KLF17, KLF4, KLF8, KLHL14, KLHL25, KLHL4, KLK14, KNDC1, KREMEN2, KRT2, KRT20, KRT72, KRT74, KRTAP17-1, KRTAP19-5, KRTAP20-1, KRTAP20-3, KRTAP21-1, KRTAP21-3, KRTAP29-1, KRTAP3-2, KRTAP4-1, KRTAP4-12, KRTAP4-4, KRTAP4-7, KRTAP5-11, KRTAP7-1, KRTDAP, KSR2, L3MBTL4, LAIR1, LAMA2, LAMA3, LAMC3, LARGE1, LASP1NB, LAT2, LBX1, LBX2, LCE1C, LCMT1, LCOR, LCTL, LDLRAD4, LEFTY2, LHFPL3, LHFPL4, LHX1, LHX5, LHX9, LILRB1, LIME1, LINGO2, LLGL2, LMBRD1, LMNTD1, LMO1, LMO3, LMTK2, LMX1A, LMX1B, LOXHD1, LPA, LPAR1, LRATD1, LRATD2, LRFN3, LRFN5, LRMDA, LRP12, LRP1B, LRRC38, LRRK1, LRRN1, LRTM2, LSM14B, LSR, LUZP2, LY86, LYPD8, LYSMD4, LZTS1, MAF, MAFB, MAFK, MAGEA1, MAGEB10, MAGEE1, MAJIN, MAK, MALRD1, MAMDC2, MAP2, MAP3K1, MAP3K19, MAP3K7, MAP7, MAP9, MAPK8, MARCHF1, MARCHF11, MARK3, MAS1, MASP2, MAST1, MATCAP2, MB21D2, MCHR1, MCHR2, MCM5, MCOLN3, MCTP1, MECOM, MEGF10, MEI4, MEIOB, METTL18, METTL22, METTL24, METTL9, MEX3B, MFNG, MFSD1, MGAT5B, MICALL2, MIMS2, MINDY3, MIS18BP1, MITF, MKRN3, MMD, MMD2, MOCOS, MON1B, MOS, MPHOSPH6, MPPED2, MRGPRX1, MROH5, MRPL48, MRPS24, MS4A4A, MSRA, MSX2, MT2A, MTCL1, MTF2, MTRR, MTUS2, MUC12, MUC16, MUC5B, MVB12B, MXRA5, MYB, MYH13, MYL10, MYLIP, MYLK3, MYO1E, MYO3A, MYO3B, MYRIP, N4BP1, N4BP3, NACA2, NALF2, NATD1, NAV2, NBEAL2, NBL1, NCKAP5, NCR1, NEGR1, NEIL3, NEK6, NELL1, NEMF, NETO1, NETO2, NEUROD1, NEUROG2, NFAM1, NFIA, NFIB, NFIX, NHLH2, NIBAN1, NID1, NIM1K, NKAIN1, NKX1-2, NKX2-2, NKX2-6, NKX2-8, NKX6-2, NLGN1, NLGN4X, NLRP1, NLRP12, NLRP14, NLRP9, NMBR, NME8, NMNAT2, NMRK2, NMUR2, NODAL, NOG, NOL4, NOS2, NOVA1, NOVA2, NOX3, NPAS3, NPHP4, NPIPA8, NPR3, NPS, NPSR1, NPY1R, NPY4R, NPY5R, NR1H4, NR2F2, NR3C1, NR3C2, NR5A2, NRG1, NRIP3, NRN1, NRP1, NRSN1, NRXN3, NTM, NTN1, NTNG1, NWD1, NXF2, NXF2B, NXPH1, NXT2, OASL, OBP2A, OCIAD2, OCLN, OCM2, OLIG3, ONECUT1, ONECUT2, OPCML, OPHN1, OPRM1, OR10H5, OR11H1, OR13C2, OR14I1, OR1C1, OR1N1, OR2G6, OR2L5, OR2M4, OR2T10, OR2T27, OR2T5, OR2Y1, OR3A2, OR4C12, OR4C46, OR4F6, OR4K2, OR4M1, OR4M2, OR4N2, OR4Q3, OR56A1, OR56A4, OR5B3, OR6F1, OR6K3, OR7C1, OR9A2, OR9Q1, OSBP2, OSR1, OTOP1, OTOP3, OTOR, OTUD1, OTX2, OVCH1, OXR1, P2RY8, PABPC1L2A, PAH, PAK5, PAPPA, PAPPA2, PARM1, PAX1, PAX7, PAX8, PAX9, PCDH11X, PCDH17, PCDH20, PCDH9, PCDHA5, PCP4, PDCD2, PDCD5, PDCD6IP, PDE4B, PDE4D, PDE5A, PDE6H, PDE9A, PDGFA, PDGFRA, PDK4, PDLIM1, PDSS1, PDXK, PDYN, PDZD4, PDZD8, PDZRN4, PEPD, PERP, PEX2, PFKP, PGBD5, PGF, PGPEP1L, PGR, PHACTR1, PHACTR3, PHF21B, PHLDA1, PI16, PI3, PID1, PIEZO1, PIP, PITPNM2, PITRM1, PITX2, PKHD1L1, PKIB, PLAAT3, PLAUR, PLCH2, PLD5, PLEKHA6, PLEKHA7, PLEKHM3, PLK2, PLS3, PLXDC2, PLXNA2, PLXNA4, PMEPA1, PNKD, PNLIPRP3, POC5, PODXL, POP5, POP7, POPDC3, POU2F3, POU3F4, POU5F1, PPARD, PPDPF, PPFIA1, PPIC, PPL, PPM1H, PPP1R36, PPP1R3A, PPP2R2C, PPP2R3B, PPP3R2, PRAMEF11, PRAMEF12, PRAMEF6, PRB1, PRB2, PRDM13, PRDM14, PRDM2, PRDM8, PRELID3B, PRELP, PRKAB1, PRKCB, PRKG2, PRLH, PRLHR, PRMT2IP, PRMT6, PRMT9, PRND, PRNP, PRODH2, PROK2, PROKR2, PRPS2, PRRC1, PRRX1, PRSS22, PRTN3, PSG5, PSG8, PSG9, PTBP2, PTCHD1, PTGDR, PTGES, PTGFR, PTP4A1, PTPRE, PTPRG, PTPRH, PTPRK, PTPRO, PTPRR, PTPRT, PTPRU, PUM3, R3HCC1L, RAB11FIP2, RAB11FIP4, RAB20, RAB28, RAB38, RAB40AL, RAB6C, RAC2, RAD18, RAD51C, RAG1, RAG2, RAMP3, RAP1GAP2, RARB, RASD2, RASGRF2, RASSF10, RASSF6, RBBP8, RBFOX1, RBFOX3, RBM19, RBM47, RBMXL2, RCN1, RD3, RELN, RERG, RET, RFFL, RFLNB, RFX2, RFX3, RFX6, RGS21, RGS7, RHCG, RHOV, RIC1, RIMBP2, RIMS2, RIN2, RING1, RLN1, RMP64, RND3, RNF11, RNF128, RNF150, RNF182, RNF224, RNF24, ROBO1, ROBO2, RORB, RPA3, RPL21, RPL29, RPS6KL1, RPTN, RRAGB, RRP15, RSPO2, RSPO3, RSU1, RTKN2, RTL4, RTN4R, RUNX1T1, SACK1D, SALL3, SAMD14, SAMD3, SAMHD1, SATB1, SAYSD1, SBK2, SBK3, SCART1, SCD5, SCG2, SCGB1D1, SCGB1D4, SCGB2A2, SCGB3A2, SCHIP1, SCN2A, SCN5A, SCNN1B, SCNN1G, SDHB, SEC14L5, SEC16B, SEC61B, SECTM1, SEMA5B, SEMA6B, SEMG2, SEPHS1, SEPTIN4, SERPINA7, SEZ6, SFTPA2, SGCD, SH2D3A, SH3BGRL, SH3BP5L, SH3GL2, SHANK2, SHH, SHISA2, SHISA3, SHISA9, SHISAL1, SHOX, SHOX2, SIM2, SIN3B, SIRPB2, SIX3, SKAP1, SKOR2, SLC12A2, SLC12A9, SLC14A2, SLC17A7, SLC17A8, SLC17A9, SLC1A1, SLC22A10, SLC22A25, SLC22A9, SLC24A2, SLC24A3, SLC25A10, SLC25A24, SLC25A29, SLC25A36, SLC25A39, SLC25A43, SLC25A46, SLC26A5, SLC27A3, SLC28A3, SLC34A2, SLC35F2, SLC35G4, SLC44A5, SLC46A3, SLC4A10, SLC4A9, SLC52A3, SLC67A2, SLC6A11, SLC6A15, SLC6A17, SLC6A18, SLC6A3, SLC6A4, SLC6A5, SLC6A9, SLC7A14, SLC7A4, SLC7A5, SLC8A1, SLC8A2, SLC9A7, SLCO4A1, SLCO5A1, SLIT3, SLITRK1, SLITRK3, SLITRK5, SMAD2, SMAD7, SMARCA1, SMIM17, SMIM24, SMIM30, SMKR1, SMPDL3B, SMR3A, SNPH, SNRPB2, SNTA1, SNTB1, SNX22, SNX29, SNX32, SORCS1, SOST, SOX1, SOX6, SP100, SP5, SPACA3, SPACA7, SPAG1, SPAG16, SPANXN1, SPARCL1, SPATA19, SPATA6, SPATS1, SPCS3, SPHKAP, SPIB, SPIN4, SPINK14, SPINT3, SPMAP2, SPOCK1, SPP1, SPPL2C, SPRING1, SPRY2, SPRY3, SPTBN1, SPTLC1, SQOR, SRRM4, SSPN, SST, SSTR1, SSTR2, SSX3, SSX7, ST3GAL1, ST6GAL2, STAB2, STAMBPL1, STC2, STIM2, STK32A, STK32B, STK33, STK38, STMN2, STMN4, STMND1, STS, SUDS3, SULF1, SULT2A1, SULT4A1, SV2B, SV2C, SYCE1, SYCP2, SYN3, SYNE1, SYNJ2, SYT1, SYT13, SYT2, SYT9, TAB3, TAC1, TAF1L, TANC1, TAP2, TAS2R7, TASP1, TBC1D2, TBC1D3, TBC1D30, TBC1D3F, TBC1D8B, TBX18, TBX3, TBXT, TCEAL4, TCERG1L, TCF7L1, TDRP, TEKT4, TENM4, TENT5A, TERF1, TFAP2B, TFAP2D, THBS2, THSD7B, TIMM21, TINAGL1, TLE1, TLE4, TLE5, TLL1, TLR4, TMCO5A, TMED9, TMEM106B, TMEM114, TMEM117, TMEM128, TMEM132B, TMEM132E, TMEM144, TMEM151B, TMEM158, TMEM175, TMEM178A, TMEM178B, TMEM200A, TMEM200C, TMEM215, TMEM220, TMEM221, TMEM233, TMEM26, TMEM260, TMEM266, TMEM33, TMEM38A, TMEM45B, TMEM63A, TMEM74, TMLHE, TMPRSS2, TMX4, TNFSF18, TNIP2, TNR, TOP1, TOX2, TP73, TPGS1, TPH2, TPP2, TPSD1, TRABD2B, TRAPPC9, TRARG1, TREM2, TRHDE, TRIM32, TRIM42, TRIM49B, TRIM51, TRIM64C, TRNP1, TRPC3, TRPC4, TRPM3, TRPM4, TSHZ2, TSHZ3, TSLP, TTC39C, TTC4, TTN, TUBGCP5, TUSC1, TWIST1, TYROBP, UBAC1, UBE2E2, UBE2G1, UBE2I, UBIAD1, UFM1, UMOD, UNC13A, UNC13C, UNC5A, UNCX, UQCRFS1, URAD, URB2, USP17L11, USP29, USP31, USP53, UTP14A, UTP18, UTP25, UTRN, VAC14, VAMP3, VCX, VCX3A, VDAC2, VEGFC, VIP, VIT, VN1R4, VPS4B, VSNL1, VSX2, VWA1, VWA3A, VWA5B2, VWC2, WAPL, WARS1, WDR36, WDR41, WDR64, WDR72, WEE2, WFDC2, WFDC5, WFS1, WIF1, WNT16, WNT2, WNT7B, WSCD2, WWC1, XPA, XYLT1, YWHAB, ZBTB32, ZDHHC1, ZDHHC11, ZDHHC21, ZFHX4, ZFP42, ZFP64, ZFPM2, ZFYVE28, ZG16B, ZIC1, ZIC2, ZIC4, ZKSCAN7, ZMAT4, ZNF135, ZNF141, ZNF177, ZNF19, ZNF253, ZNF273, ZNF296, ZNF334, ZNF385B, ZNF385C, ZNF385D, ZNF420, ZNF43, ZNF439, ZNF440, ZNF441, ZNF469, ZNF507, ZNF512, ZNF518B, ZNF534, ZNF536, ZNF626, ZNF648, ZNF677, ZNF682, ZNF703, ZNF717, ZNF718, ZNF728, ZNF77, ZNF777, ZNF799, ZNF85, ZNF883, ZNF93, ZP4, ZXDA, ZXDB

Column: supp_gad.255984.114_Table_S4.xlsx-S4A-Down_Nanog_KD-Unnamed_1
Caption: Supplemental Material
Genes (1062): AADAT, AARS1, AASS, ABCA7, ABHD12B, ABHD17C, ACAA2, ACBD7, ACTA1, ACTN3, ADA2, ADAMTS1, ADAP1, ADGRG2, ADGRG5, ADM2, ADORA2B, ADSS2, AEN, AGO2, AGPAT5, AHSA1, AKIRIN2, AKR1A1, ALDH1A3, ALDH1B1, ALDH3A2, ALDOC, ALG13, ALG3, ALPL, AMD1, AMHR2, AMT, ANG, ANKLE1, ANKRD35, ANOS1, ANXA3, AOX1, APIP, APOBEC3D, APOC1, APOOL, APRT, ARAF, ARFGEF1, ARFGEF3, ARG2, ARHGAP19, ARHGAP22, ARHGAP33, ARHGAP4, ARHGAP44, ARHGAP8, ARHGEF16, ARHGEF35, ARHGEF5, ARHGEF6, ARL6IP6, ARRB1, ARSL, ASNS, ATF4, ATG4C, ATP11C, ATP1A1, ATP23, ATP5MC1, ATP5PD, ATP6V1E2, ATP8B3, AVL9, AZIN1, B9D1, BACE2, BAIAP2L1, BCCIP, BCL11A, BCL2L12, BCL6B, BECN1, BEND4, BEX2, BEX5, BLM, BMPR1A, BNIP3, BOLA2, BRI3BP, BRIX1, BTF3, BUB1, C1GALT1, C1QBP, C1QL4, CA12, CA4, CABLES1, CALCR, CALHM3, CAMKV, CAPN12, CAPRIN2, CARD11, CARMIL1, CARS1, CASP3, CBLC, CBR3, CBS, CCKBR, CCL26, CCNC, CCNE1, CCNQ, CCNYL1, CD1D, CD200, CD24, CD2AP, CD9, CDA, CDC14B, CDCA7L, CDH1, CDH3, CDK7, CDKN3, CDR2, CDT1, CEBPB, CEBPZ, CENPN, CER1, CERS2, CERS4, CES3, CFD, CGN, CHAC1, CHAF1A, CHCHD10, CHCHD4, CHD3, CHEK2, CHGA, CHPT1, CHRM3, CHST13, CHST2, CHST4, CHST9, CISD1, CKB, CKLF, CKMT1A, CKMT1B, CLDN10, CLDN14, CLDN23, CLDN3, CLDN6, CLDN7, CLDND2, CLEC2D, CMAS, CMTM8, CNBP, CNDP2, CNTNAP2, COBL, COCH, COL6A1, COMT, COMTD1, COQ3, CORO2A, COX17, CPM, CRACR2B, CRB3, CRISPLD2, CRLF3, CST1, CTH, CTSC, CTSH, CXADR, CXCL12, CXCR4, CYB561, CYB5A, CYB5D1, CYP26A1, CYP2S1, CYP4F22, DAPK1, DAZAP1, DBNDD1, DBNDD2, DCAF13, DCAF7, DCLK1, DCUN1D5, DDT, DDX21, DDX59, DENND11, DEPDC1B, DESI2, DFFA, DHCR24, DHRS11, DHRS3, DHX33, DHX58, DIAPH1, DIAPH2, DKC1, DKK1, DKK4, DLL3, DMKN, DMRTA1, DNAJB6, DNMT3B, DPH2, DPPA2, DPPA4, DPY30, DPYSL3, DRC11, DRD4, DSCC1, DSG2, DTWD2, DUS3L, DUSP10, DUSP23, DUSP5, DUT, EBNA1BP2, EDNRB, EEF1A2, EEF1E1, EFEMP1, EHD4, EIF2S2, EIF4E3, EIF4EBP2, ELL2, ELL3, EMG1, EML2, ENPP1, ENSA, EOMES, EPB41L3, EPCAM, EPHA1, EPHX1, EPHX3, ERCC6L, ERI1, ERICH1, ESRP1, ETS2, ETV4, EXOSC3, EXOSC5, EXOSC7, EXOSC9, EZR, F11R, F12, FAAH2, FABP5, FADD, FAM110A, FAM111A, FAM174B, FAM184A, FAM3C, FAR2, FASTKD4, FAT3, FBP1, FBXL13, FBXO2, FBXO28, FBXO45, FERMT1, FGF13, FGF17, FGF2, FGF8, FGFBP1, FGFR4, FGFRL1, FHDC1, FHL2, FKBP2, FKBP4, FLAD1, FLVCR1, FOS, FOXA2, FOXA3, FOXN3, FOXO1, FRAT2, FREM1, FTSJ1, FUT4, FZD5, GABBR2, GABRA5, GABRB3, GAD1, GAL, GAL3ST1, GALR2, GARIN1B, GARIN5A, GART, GATM, GBGT1, GCA, GCH1, GCHFR, GCNT1, GCNT2, GDF3, GFPT2, GLDC, GLIPR1L1, GNB1L, GNG4, GNL1, GNL3, GOT2, GPATCH4, GPC4, GPC6, GPN3, GPR37, GPR83, GPRIN2, GPX2, GRAMD1A, GRB14, GRB7, GRM4, GRPEL1, GRPEL2, GRPR, GRTP1, GSC, GSDMD, GSE1, GSR, GSTO1, GSTO2, GUCA1A, H4C12, HACL1, HAS2, HAS3, HASPIN, HAUS7, HBA2, HBQ1, HEATR1, HEBP2, HELLS, HERC5, HERC6, HESX1, HEY2, HHEX, HHLA1, HHLA2, HLA-DOA, HLTF, HMBS, HMGA1, HNRNPA1, HNRNPAB, HOMER2, HOOK1, HPDL, HPGD, HPN, HSP90AB1, HSPA14, HSPA2, HSPA4, HSPA9, HSPD1, HTATIP2, HTR3A, HYAL1, HYLS1, ICA1, IDH1, IDO1, IDS, IER3, IFI30, IFITM1, IFITM2, IFITM3, IFNLR1, IGFBP4, IGFBP6, IGSF21, IL15, IL1RAPL1, IL20RB, IL23A, IMP3, IMP4, IMPA2, INO80D, IPO11, IQGAP2, ISOC2, ITGB3BP, ITGB5, ITLN2, ITM2A, ITPK1, ITPR3, JARID2, JPH1, JPH3, KARS1, KATNA1, KCNG1, KCNK1, KCNK12, KCNK6, KCNN2, KCNS1, KCNS3, KCTD14, KDM6A, KDR, KHDRBS3, KIF26A, KIFC2, KIT, KLC3, KLHL36, KLKB1, KLRG2, KMT5B, KRT18, KRT19, KRTCAP3, L1TD1, L2HGDH, LAD1, LAMC3, LAPTM4B, LARP1B, LBH, LCK, LCMT1, LCP1, LDB2, LDHA, LEFTY1, LEMD3, LHFPL2, LHFPL4, LHPP, LHX1, LIN28A, LMTK3, LONRF1, LRATD2, LRBA, LRFN5, LRP8, LRR1, LRRC26, LSM12, LSR, LYAR, LYPLA1, MAGOH, MAK16, MAL2, MAP2K3, MAP4K1, MAP7, MAPK1, MAPK13, MAPKAP1, MAPKAPK5, MARS2, MARVELD2, MARVELD3, MATK, MBD2, MBOAT1, MBP, MCEE, MCL1, MCM3, MCRIP2, MDGA2, MDN1, ME2, MED14, MEIS3, MERTK, MFAP3L, MFAP4, MGARP, MICB, MID1, MID1IP1, MIX23, MIXL1, MLXIPL, MME, MNS1, MOBP, MOCOS, MPP1, MPZL2, MRPL12, MRPL16, MRPL18, MRPL2, MRPL20, MRPL3, MRPL39, MRPL43, MRPL44, MRPL58, MRPS12, MRPS17, MRPS23, MRPS28, MRPS30, MRPS34, MRS2, MSH2, MT1E, MT1F, MT1X, MTA3, MTARC1, MTARC2, MTHFD1L, MTHFD2, MTPN, MYC, MYO19, MYO6, MYOZ3, NAE1, NANOG, NAPRT, NARS1, NAT10, NAV2, NBEAL2, NCKAP1, NDC1, NDUFA7, NDUFC1, NELL2, NFE2L3, NFKBIA, NFKBIB, NFU1, NGDN, NHERF1, NHP2, NIBAN1, NKAP, NKD2, NLGN1, NLGN4X, NLN, NLRP12, NLRP2, NMB, NME1, NME3, NMRK2, NOCT, NODAL, NOLC1, NOP16, NPAS1, NPFFR2, NPM3, NPTX1, NPW, NQO2, NR0B1, NR1H3, NRN1L, NSUN7, NTMT1, NTS, NUDT15, NUP35, NUP54, NXN, OAT, OCEL1, OCIAD2, ODAD3, OGDHL, OLFML3, OPLAH, ORC2, OSGIN2, OTX2, OVOL2, P2RX2, PA2G4, PACSIN1, PACSIN3, PAK1, PAK1IP1, PAM16, PAPSS2, PARP8, PATE2, PAWR, PBX1, PCDH10, PCDH11X, PCDH20, PCDHB5, PCED1B, PCGF6, PCK2, PCNX2, PCSK9, PDCD2L, PDCL3, PDE5A, PDE9A, PDHX, PDK3, PDLIM1, PDXK, PDZD4, PEMT, PGAM1, PGAM4, PGAM5, PGM1, PHACTR2, PHAX, PHB1, PHB2, PHC1, PHF10, PHF5A, PHLDA1, PIF1, PIK3CB, PIM1, PIM2, PINX1, PITPNC1, PKIB, PKP2, PLA2G10, PLAAT3, PLCXD1, PLEKHF1, PLK4, PLPP1, PLPP2, PLS1, PLSCR1, PLXDC2, PMAIP1, PMEPA1, PMM2, PODXL, POLD2, POLE4, POLG2, POLR1D, POLR1H, POLR3E, POLR3G, POU5F1, POU5F1B, PPFIA1, PPM1B, PPM1H, PPP1R13L, PPP1R14A, PPP1R16B, PPP1R1B, PPP1R3B, PPP2R1B, PPP2R2B, PPP2R2C, PPP2R5A, PRDM1, PRDM14, PRIM1, PRKAR1B, PRKCQ, PRKX, PRMT3, PRODH, PROK2, PROM1, PRPH, PRPS1, PRPS2, PRSS1, PRSS2, PRSS3, PRSS8, PRUNE2, PSG4, PSMB8, PSME3, PSMG4, PTBP3, PTGES3, PTMA, PTPN12, PTPN2, PTPN6, PTPRG, PTPRK, PTPRZ1, PUM3, PUS1, PYCARD, PYCR1, PYCR2, PYY, RAB17, RAB20, RAB25, RAB37, RAB38, RAB3C, RAB3GAP2, RAB3IP, RABGGTB, RAC2, RAD23A, RAP1GAP, RAP1GAP2, RAP2A, RARRES2, RASD1, RASD2, RASL10A, RASL11B, RASSF7, RBM15B, RBM3, RBM47, RBP1, RBP7, RBPMS, RCC2, REEP6, RENBP, RET, REXO1, RFFL, RGS2, RHBDD1, RHBDF1, RHBDF2, RHPN2, RIDA, RIMKLB, RINL, RIPPLY3, RNASE4, RNF122, RNF138, RNF144B, RNF44, RPF2, RPL13, RPL14, RPL29, RPL34, RPL36A, RPL39L, RPL6, RPL8, RPRD1A, RPRM, RPS15, RPS21, RPS24, RPS26, RPS7, RPUSD2, RRAS2, RRP7A, RRP9, RRS1, RTN4IP1, RTN4R, RUMY4, S100PBP, SACK1D, SACK1H, SALL2, SALL4, SAMD3, SATB2, SCG3, SCG5, SCGB3A2, SCN4A, SCNN1A, SDAD1, SDC4, SDHB, SDHC, SDHD, SEC11C, SEC23B, SECISBP2, SEH1L, SELENOV, SEMA4A, SEMA6A, SEMG1, SEPHS1, SEPHS2, SERP2, SERPINB1, SERPINB6, SERPINB9, SERPINE2, SERPINI1, SETD4, SFN, SFRP2, SFT2D1, SH2D3A, SH2D4A, SH2D5, SH3GL2, SH3GL3, SHISA2, SHISAL2B, SHMT2, SINHCAF, SIRT1, SIRT5, SKP1, SKP2, SLC13A5, SLC16A10, SLC16A5, SLC19A3, SLC25A19, SLC25A26, SLC25A29, SLC25A5, SLC27A3, SLC27A5, SLC29A1, SLC30A3, SLC33A2, SLC38A1, SLC38A5, SLC39A10, SLC39A14, SLC39A8, SLC44A1, SLC47A1, SLC4A11, SLC4A7, SLC6A15, SLC7A1, SLC7A14, SLC7A3, SLC7A5, SLC9A9, SMAD7, SMPDL3B, SMS, SNCB, SNRPN, SNU13, SNURF, SNX16, SNX5, SOCS1, SOCS2, SORL1, SOWAHC, SOX15, SOX17, SOX18, SP110, SP4, SPATS2L, SPECC1, SPIN4, SPINK2, SPINT1, SPINT2, SPSB2, SRM, ST6GAL1, STC2, STEAP1, STEAP2, STMN3, STX3, STXBP2, SUCLA2, SULT2B1, SURF6, SUSD2, SUSD3, SYN1, SYNGR3, SYT13, SYT4, SYT6, TAP1, TARS1, TBC1D2, TBC1D23, TBXT, TCEA1, TCEAL2, TCEAL7, TCEAL8, TCF7L1, TCL1B, TCP1, TDRD7, TEAD4, TENT5B, TERF1, TET1, TFB2M, TFF3, TGIF1, THBS2, THBS4, THY1, TIMCC, TIMM44, TLCD1, TLE2, TLE5, TMEM125, TMEM132D, TMEM141, TMEM145, TMEM154, TMEM158, TMEM200A, TMEM63A, TMPRSS2, TNFRSF12A, TNFRSF8, TNFSF12, TNMD, TOMM22, TOMM7, TPST2, TRABD, TRAF3IP2, TRAPPC8, TRIB1, TRIM24, TRIM28, TRIM47, TRIM71, TRIML2, TRIP10, TRNP1, TTC27, TTC39B, TTLL12, TUBA4A, TUBB2A, TUBB2B, UBE2A, UBL4A, UCHL3, UGP2, UNC5A, UNG, UPK1A, UPP1, UROD, USP44, USP7, USP9X, VAMP8, VASH2, VAT1L, VCX, VCX3A, VCX3B, VENTX, VGF, VLDLR, VSNL1, VWA5A, WARS1, WDR12, WDR25, WDR4, WDR43, WDR46, WDR72, WDR74, WFDC2, WNT3, WWC1, XPOT, YARS1, YBX2, YTHDC1, ZBTB3, ZBTB33, ZC3HAV1, ZCCHC12, ZDHHC13, ZDHHC19, ZDHHC23, ZIC2, ZNF143, ZNF165, ZNF197, ZNF22, ZNF296, ZNF334, ZNF525, ZNF544, ZNF589, ZNF721, ZNRD2, ZPR1, ZSCAN10, ZSWIM4
